Paper: PMC8824728
Gene lists read by software from the paper's tables and supplementary files (Rummagene). Names were converted to human gene symbols, whatever the organism studied; row order is not kept.

Column: jgenv10p0016.nxml--Gene_symbol
Caption: profiling microarray analysis on the transgenic (Caski-shRNA-E7, Siha-shRNA-E7) and control cell lines (Caski-NC, Siha-NC). 5**1**  3 up-regulated and 3 down-regulated circRNAs were picked up by circRNA expression profiling microarray analysisMTF2UBE2E2ZNF592CNOT4MFFMAP4K4
Genes (6): UBE2E2 MFF MTF2 CNOT4 ZNF592 MAP4K4
